Paper: PMC10106745
Gene lists read by software from the paper's tables and supplementary files (Rummagene). Names were converted to human gene symbols, whatever the organism studied; row order is not kept.

Column: fmed-10-1148623.nxml--Unnamed_5
Caption: within articular cartilage, diminishes inflammation, and as an anabolic factor slows down OA progression (**Table 5**)  Other targetsPRG4IL-1Ra and PRG4LOXL2GlcAT-IGGCXKallistatinRHEBHSP70PUM1sCCR2 E3LRP3
Genes (7): GGCX HSPA1A LOXL2 LRP3 PRG4 PUM1 RHEB
